Paper: PMC13530280
Source: Rummagene, which extracts columns of genes from supplementary tables. Genes are given as human symbols even where the study used another organism, and not in the table's order.

Column: JCMM-30-e71345-s010.pdf-1-Unnamed_0
Genes (6): APP, CD99, IL16, MIF, SELPLG, SEMA3F

Column: JCMM-30-e71345-s001.xlsx-TB3-Risk_signature_for_tuberculosis_progression
Genes (15): ANKRD22, APOL1, BATF2, ETV7, FCGR1A, GBP1, GBP2, GBP4, GBP5, SCARF1, SEPTIN4, SERPING1, STAT1, TAP1, TRAFD1

Column: JCMM-30-e71345-s001.xlsx-TB3-ACTIVATION_OF_IMMUNE_RESPONSE
Genes (547): A2M, ABHD17A, ABL1, ACOD1, ADA, AIM2, AKT1, ALPK1, ANKRD17, AP3B1, APPL1, APPL2, ARRB2, ATAT1, AURKB, BAG6, BANF1, BANK1, BAX, BCAR1, BCL10, BCL2, BECN1, BIRC2, BIRC3, BLK, BLNK, BMX, BPIFB1, BRAF, BRCC3, BTK, BTN1A1, BTN2A1, BTN2A2, BTN3A1, BTN3A2, BTN3A3, BTNL2, BTNL3, BTNL8, BTNL9, BTRC, C1QA, C1QB, C1QBP, C1QC, C1R, C1RL, C1S, C2, C3, C3AR1, C4A, C4B, C4BPA, C4BPB, C5, C5AR1, C5AR2, C6, C7, C8A, C8B, C8G, C9, CACNB3, CACNB4, CACTIN, CARD11, CARD8, CASP1, CASP6, CAV1, CBLB, CCR7, CD14, CD160, CD19, CD22, CD226, CD247, CD274, CD276, CD28, CD2AP, CD300A, CD300LF, CD36, CD38, CD3D, CD3E, CD3G, CD46, CD47, CD55, CD59, CD5L, CD79A, CD79B, CD81, CD8A, CD8B, CEACAM1, CFB, CFD, CFH, CFHR1, CFHR2, CFHR3, CFHR4, CFHR5, CFI, CFP, CGAS, CHUK, CLEC4E, CLEC6A, CLEC7A, CLPB, CLU, CMKLR1, CMTM3, COLEC10, COLEC11, COLEC12, CPTP, CR1, CR1L, CR2, CREBBP, CRKL, CSK, CSNK1A1, CTLA4, CTSS, CYBA, CYLD, DAB2IP, DDX3X, DDX60, DENND1B, DGKZ, DHX33, DHX58, DUSP22, DUSP3, ECSIT, EIF2AK2, EIF2B1, EIF2B2, EIF2B3, EIF2B4, EIF2B5, ELF1, EP300, EPG5, ERBIN, ERMAP, ESR1, EZR, F2RL1, FBXL2, FCER1G, FCGR2B, FCHO1, FCMR, FCN1, FCN2, FCN3, FCRL3, FFAR2, FGR, FLOT1, FLOT2, FOSL1, FOSL2, FOXP1, FOXP3, FPR1, FPR2, FPR3, FYB1, FYB2, FYN, GATA3, GBP1, GBP2, GBP5, GCSAM, GCSAML, GDI1, GFI1, GPATCH3, GPLD1, GPR108, GPR32, GPR33, GPS2, GRAMD4, GRB2, HAVCR2, HCFC2, HCK, HEXIM1, HHLA2, HLA-A, HLA-DPB1, HLA-DQB1, HLA-DRB1, HLA-DRB3, HMGB1, HMSD, HRAS, HSP90AA1, HSPA1A, HSPA1B, HSPA8, HSPD1, ICOSLG, IFI16, IFI35, IFIH1, IKBKB, IKBKG, IL1B, INAVA, INPP5D, IPO5, IRAK1, IRAK2, IRAK3, IRAK4, IRF1, IRF3, IRF4, IRF7, IRGM, ITCH, ITGAM, ITK, KCNJ8, KCNN4, KHDRBS1, KIR2DS2, KLHL6, KLRC1, KLRC2, KLRC3, KLRC4, KLRC4-KLRK1, KLRD1, KLRK1, KRT1, LACC1, LAPTM5, LAT, LAT2, LAX1, LBP, LCK, LCP2, LGALS3, LGALS9, LGR4, LILRA2, LILRA4, LILRB4, LIME1, LIMK1, LIPA, LPXN, LRCH4, LRRC14, LRRC19, LSM14A, LTF, LY96, LYN, LYPLAL1, MALT1, MAP2K6, MAP3K7, MAPK1, MAPK8, MAPKAPK2, MAPKAPK3, MARK4, MASP1, MASP2, MATR3, MAVS, MBL2, MEF2C, MEFV, MFHAS1, MICB, MNDA, MOG, MS4A1, MYD88, MYO1G, NAGK, NAGLU, NAIP, NCKAP1L, NCR3, NCR3LG1, NECTIN2, NEK7, NFAM1, NFATC2, NFKB1, NFKBIA, NFKBID, NFKBIL1, NFKBIZ, NINJ1, NLRC3, NLRC4, NLRP1, NLRP10, NLRP2B, NLRP3, NLRP6, NLRX1, NMI, NOD1, NOD2, NONO, NOP53, NPLOC4, NR1D1, NR1H3, NR1H4, NR4A3, OAS1, OAS3, OASL, OTUD4, OTULIN, PAK1, PAK2, PAK3, PARP1, PAWR, PCBP2, PDE4B, PDE4D, PDPK1, PELI1, PHB1, PHB2, PHPT1, PIK3AP1, PIK3CA, PIK3CD, PIK3R1, PJA2, PLA2G6, PLCG1, PLCG2, PLCL2, PLD2, PLEKHA1, PLPP4, PLSCR1, PPP2CA, PPP6C, PPT1, PQBP1, PRAM1, PRKCB, PRKCD, PRKCE, PRKCH, PRKD1, PRKD2, PRKDC, PRNP, PSEN1, PSPC1, PTK2, PTPN2, PTPN22, PTPN6, PTPRC, PTPRJ, PTPRS, PUM1, PUM2, PVRIG, PYCARD, PYDC1, PYDC2, PYDC5, PYHIN1, RAB11FIP2, RAB29, RAB7B, RABGEF1, RBCK1, RBM14, RC3H1, RC3H2, REG3G, RELA, RFTN1, RGCC, RIGI, RIOK3, RIPK2, RNF115, RNF125, RNF135, RNF144A, RNF170, RNF31, RNF34, RPS3, RPS6KA3, RSAD2, RTN4, S100A14, S100A8, S100A9, SARM1, SCARA3, SCIMP, SEC14L1, SERPING1, SFPQ, SH2B2, SH2D1A, SHB, SIN3A, SIRT2, SKAP1, SLA2, SLC15A2, SLC15A3, SLC15A4, SLC19A1, SLC39A10, SLC39A6, SLC46A2, SMPDL3B, SOS1, SPG21, SPPL3, SQSTM1, SRC, STAP1, STING1, STK11, STMP1, STOML2, SUSD4, SVEP1, SYK, TAB1, TARBP2, TASL, TAX1BP1, TBK1, TEC, TESPA1, THEMIS, THEMIS2, THY1, TICAM1, TICAM2, TIFA, TIFAB, TIRAP, TKFC, TLR1, TLR10, TLR2, TLR3, TLR4, TLR5, TLR6, TLR7, TLR8, TLR9, TMEM126A, TMIGD2, TNF, TNFAIP3, TNFRSF21, TNIP1, TNIP2, TNIP3, TOMM70, TRAF3, TRAF3IP3, TRAF6, TRAT1, TREM2, TREML4, TREX1, TRIL, TRIM11, TRIM15, TRIM25, TRIM3, TRIM31, TRIM32, TRIM5, TSPAN6, TXK, TYRO3, TYROBP, UBASH3A, UBE2N, UBQLN1, UBR2, UFD1, UNC93B1, USP15, USP17L2, USP50, VAV1, VAV2, VAV3, VSIG4, VTCN1, WDFY1, WNK1, XIAP, XRCC5, XRCC6, YES1, YWHAE, ZAP70, ZBP1, ZC3H12A, ZCCHC3, ZDHHC12, ZDHHC18, ZDHHC3, ZDHHC5, ZDHHC9, ZNFX1, ZNRF1, ZNRF4

Column: JCMM-30-e71345-s001.xlsx-TB3-ACTIVATION_OF_INNATE_IMMUNE_RESPONSE
Genes (303): ABHD17A, ACOD1, AIM2, AKT1, ALPK1, ANKRD17, AP3B1, APPL1, APPL2, ARRB2, ATAT1, AURKB, BANF1, BCL10, BECN1, BIRC2, BIRC3, BPIFB1, BRCC3, BTK, C1QBP, CACTIN, CARD8, CASP1, CASP6, CAV1, CD14, CD274, CD300A, CD300LF, CD36, CGAS, CHUK, CLEC4E, CLEC6A, CLEC7A, CLPB, COLEC10, COLEC11, COLEC12, CPTP, CREBBP, CSNK1A1, CTSS, CYBA, CYLD, DAB2IP, DDX3X, DDX60, DHX33, DHX58, ECSIT, EIF2AK2, EP300, EPG5, ERBIN, ESR1, F2RL1, FBXL2, FCN1, FCN2, FCN3, FCRL3, FFAR2, FLOT1, FLOT2, FOSL1, FYN, GBP2, GBP5, GDI1, GFI1, GPATCH3, GPR108, GPS2, GRAMD4, HAVCR2, HCFC2, HCK, HEXIM1, HMGB1, HSP90AA1, HSPA1A, HSPA1B, HSPA8, HSPD1, IFI16, IFI35, IFIH1, IKBKB, INAVA, IPO5, IRAK1, IRAK2, IRAK3, IRAK4, IRF1, IRF3, IRF4, IRF7, IRGM, ITCH, KCNJ8, KIR2DS2, KLRC1, KLRC2, KLRC3, KLRC4, KLRC4-KLRK1, KLRD1, KLRK1, LACC1, LBP, LGALS9, LGR4, LILRA2, LILRA4, LRCH4, LRRC14, LRRC19, LSM14A, LTF, LY96, LYN, LYPLAL1, MAP2K6, MAP3K7, MAPK8, MAPKAPK2, MAPKAPK3, MARK4, MATR3, MAVS, MBL2, MEFV, MFHAS1, MNDA, MYD88, NAGK, NAGLU, NAIP, NEK7, NFKBIA, NFKBIL1, NFKBIZ, NINJ1, NLRC3, NLRC4, NLRP1, NLRP10, NLRP2B, NLRP3, NLRP6, NLRX1, NMI, NOD1, NOD2, NONO, NOP53, NPLOC4, NR1D1, NR1H3, NR1H4, OAS1, OAS3, OASL, OTUD4, OTULIN, PAK1, PAK2, PAK3, PARP1, PCBP2, PDPK1, PELI1, PHB1, PHB2, PIK3AP1, PIK3R1, PJA2, PLCG2, PPP2CA, PPP6C, PPT1, PQBP1, PRKCE, PRKD1, PRKDC, PSPC1, PTPN22, PTPRS, PUM1, PUM2, PYCARD, PYDC1, PYDC2, PYDC5, PYHIN1, RAB11FIP2, RAB7B, RBM14, REG3G, RELA, RFTN1, RIGI, RIOK3, RIPK2, RNF115, RNF125, RNF135, RNF144A, RNF170, RNF34, RPS6KA3, RSAD2, RTN4, S100A14, S100A8, S100A9, SARM1, SCARA3, SCIMP, SEC14L1, SFPQ, SIN3A, SIRT2, SLC15A2, SLC15A3, SLC15A4, SLC19A1, SLC46A2, SMPDL3B, SQSTM1, SRC, STING1, STMP1, SYK, TAB1, TARBP2, TASL, TAX1BP1, TBK1, TICAM1, TICAM2, TIFA, TIFAB, TIRAP, TKFC, TLR1, TLR10, TLR2, TLR3, TLR4, TLR5, TLR6, TLR7, TLR8, TLR9, TMEM126A, TNF, TNFAIP3, TNIP1, TNIP2, TNIP3, TOMM70, TRAF3, TRAF3IP3, TRAF6, TREM2, TREML4, TREX1, TRIL, TRIM11, TRIM15, TRIM25, TRIM3, TRIM31, TRIM32, TRIM5, TSPAN6, TYRO3, TYROBP, UBQLN1, UFD1, UNC93B1, USP15, USP17L2, USP50, WDFY1, XIAP, XRCC5, XRCC6, YWHAE, ZBP1, ZCCHC3, ZDHHC12, ZDHHC18, ZDHHC3, ZDHHC5, ZDHHC9, ZNFX1, ZNRF1, ZNRF4

Column: JCMM-30-e71345-s001.xlsx-TB3-ADAPTIVE_IMMUNE_RESPONSE
Genes (480): ADA, ADAM17, ADCY7, ADGRE1, AGER, AHR, AICDA, AIRE, AKIRIN2, ALCAM, ALOX15, ANXA1, APLF, ARG1, ARG2, ARID5A, ASCL2, ATAD5, B2M, BACH2, BATF, BCL10, BCL3, BCL6, BMX, BRD2, BRD4, BTK, BTLA, BTN3A1, BTN3A2, BTN3A3, BTNL8, C1QA, C1QB, C1QBP, C1QC, C1R, C1RL, C1S, C2, C3, C4A, C4B, C4BPA, C4BPB, C5, C6, C7, C8A, C8B, C8G, C9, CADM1, CAMK4, CARD9, CCL19, CCR2, CCR6, CD160, CD19, CD1A, CD1B, CD1C, CD1D, CD1E, CD209, CD226, CD244, CD247, CD27, CD274, CD28, CD3D, CD3E, CD3G, CD4, CD40, CD40LG, CD46, CD55, CD6, CD7, CD70, CD74, CD79A, CD79B, CD80, CD81, CD84, CD86, CD8A, CD8B, CD8B2, CEACAM1, CFI, CLC, CLCF1, CLEC10A, CLEC4A, CLEC4C, CLEC4D, CLEC4G, CLEC4M, CLEC6A, CLEC7A, CLU, CR1, CR1L, CR2, CRACR2A, CRTAM, CSF2RB, CSK, CTLA4, CTNNBL1, CTSC, CTSH, CTSL, CTSS, CX3CR1, CXCL13, CYRIB, DBNL, DCLRE1C, DENND1B, DUSP10, DUSP22, EBAG9, EBI3, EIF2AK4, EMP2, ENTPD7, EOMES, EP300, EPHB2, ERAP1, ERAP2, ERCC1, EXO1, EXOSC3, EXOSC6, FADD, FBXO38, FCAMR, FCER1A, FCER1G, FCER2, FCGR1A, FCGR2A, FCGR2B, FCGR2C, FCGR3A, FCGR3B, FCMR, FCRL4, FGA, FGB, FGL1, FOXJ1, FOXP3, FUT7, FYN, FZD5, GAPT, GATA3, GNL1, GPR183, GZMM, HAVCR2, HFE, HLA-A, HLA-B, HLA-C, HLA-DMA, HLA-DMB, HLA-DOA, HLA-DOB, HLA-DPA1, HLA-DPB1, HLA-DQA1, HLA-DQA2, HLA-DQB1, HLA-DQB2, HLA-DRA, HLA-DRB1, HLA-DRB3, HLA-DRB4, HLA-DRB5, HLA-E, HLA-F, HLA-G, HLX, HMCES, HMGB1, HMHB1, HPRT1, HPX, HRAS, HSPA8, HSPD1, ICAM1, ICOSLG, IFNA1, IFNA10, IFNA13, IFNA14, IFNA16, IFNA17, IFNA2, IFNA21, IFNA4, IFNA5, IFNA6, IFNA7, IFNA8, IFNB1, IFNE, IFNG, IFNK, IFNW1, IGLL1, IGLL5, IL10, IL12A, IL12B, IL12RB1, IL13RA2, IL17A, IL17F, IL17RA, IL18, IL18BP, IL18R1, IL1B, IL1R1, IL2, IL20RB, IL21R, IL23A, IL23R, IL27, IL27RA, IL2RB, IL33, IL33R, IL4, IL40, IL4I1, IL4R, IL6, IL6R, IL6ST, IL7R, IL9, IL9R, INPP5D, IRF1, IRF4, IRF7, ITK, JAG1, JAK1, JAK2, JAK3, JAM3, JCHAIN, JUNB, KCNJ8, KDM5D, KLHL6, KLRC1, KLRC2, KLRC4-KLRK1, KLRD1, KLRK1, KMT5B, KMT5C, LAG3, LAIR1, LAMP3, LAT, LAT2, LAX1, LEF1, LIG4, LILRA1, LILRA3, LILRA6, LILRB1, LILRB2, LILRB3, LILRB4, LILRB5, LIME1, LOC102723407, LOXL3, LTA, LY9, LYN, MAD2L2, MALT1, MAP3K7, MARCHF8, MASP2, MBL2, MCOLN1, MCOLN2, MEF2C, MICA, MICB, MLH1, MPEG1, MPL, MR1, MSH2, MSH6, MTOR, MYD88, MYO1G, NBN, NCKAP1L, NCR3LG1, NDFIP1, NECTIN2, NFKB2, NFKBID, NFKBIZ, NLRP10, NLRP3, NOD2, NOTCH1, NSD2, OPA1, ORAI1, OTUB1, OTUD7B, P2RX7, PAG1, PARP3, PAXIP1, PDCD1, PDCD1LG2, PDIA3, PHB1, PIK3CD, PIK3CG, PKN1, PLA2G4A, PMS2, PPP3CB, PRDM1, PRF1, PRKCB, PRKCD, PRKCQ, PRKCZ, PRKD2, PRR7, PSG9, PTK2B, PTPN6, PTPRC, PVR, PYCARD, RAB27A, RAET1E, RAET1G, RAET1L, RAG1, RAP1GAP, RAP1GAP2, RAPGEF3, RAPGEF4, RC3H1, RC3H2, RELB, RFTN1, RIF1, RIPK2, RIPK3, RNF125, RNF168, RNF19B, RNF8, RORA, RORC, RSAD2, SAMSN1, SANBR, SASH3, SCART1, SEMA4A, SERPING1, SH2D1A, SH2D1B, SHLD1, SHLD2, SHLD3, SIGLEC10, SIPA1, SIRT1, SIT1, SKAP1, SLA2, SLAMF1, SLAMF6, SLAMF7, SLC11A1, SLC15A4, SLC22A13, SMAD7, SOCS3, SOCS5, SPN, STAT3, STAT4, STAT6, STX7, SUPT6H, SUSD4, SVEP1, SWAP70, SYK, TAP1, TAP2, TARM1, TBX21, TCIRG1, TEC, TFE3, TFEB, TFRC, TGFB1, THEMIS, TLR4, TLR8, TMEM98, TNF, TNFAIP3, TNFRSF11A, TNFRSF13B, TNFRSF13C, TNFRSF14, TNFRSF17, TNFRSF1B, TNFRSF21, TNFSF13, TNFSF13B, TNFSF18, TNFSF4, TP53BP1, TRAF2, TRAF3IP2, TRAF6, TRAT1, TREM1, TREM2, TREX1, TRIM27, TRPM4, TSC1, TXK, TYK2, UFL1, ULBP1, ULBP2, ULBP3, UNC13D, UNC93B1, UNG, VTCN1, WAS, XCL1, ZAP70, ZBTB1, ZBTB7B, ZC3H12A, ZNF683, ZP3

Column: JCMM-30-e71345-s001.xlsx-TB3-ANTIFUNGAL_HUMORAL_RESPONSE
Genes (5): DEFA4, FAM3A, IL36RN, LTF, RARRES2

Column: JCMM-30-e71345-s001.xlsx-TB3-ANTIFUNGAL_INNATE_IMMUNE_RESPONSE
Genes (23): BCL10, CARD9, CLEC4A, CLEC4C, CLEC4D, CLEC4E, CLEC6A, CLEC7A, CX3CR1, DEFB106A, DEFB106B, DEFB114, DEFB119, DEFB136, DEFB4A, FAM3A, PLA2G5, PLCG2, RARRES2, RNASE8, SPI1, TRIM62, USP15

Column: JCMM-30-e71345-s001.xlsx-TB3-ANTIVIRAL_INNATE_IMMUNE_RESPONSE
Genes (54): AKAP1, ATAD3A, CARD8, CLPB, CXCL10, DHX15, DHX16, DHX58, DUS2, EIF2AK2, HCFC2, IFIH1, IFIT1, IFIT2, IFIT3, MARCHF2, MAVS, MBL2, MORC3, MX1, NCK1, NLRP1, NLRP6, NMB, NMBR, OAS1, PDE12, PHB1, PHB2, PRKRA, RELA, RIGI, RNF135, RPSA, SENP7, SMARCA5, STING1, TBK1, TNF, TRAF6, TRIM25, TRIM31, TRIM6, TRIM65, TRIM7, UAP1, UBE2N, UBE2W, USP18, USP20, USP44, ZBP1, ZDHHC1, ZDHHC11

Column: JCMM-30-e71345-s001.xlsx-TB3-ANTIGEN_PROCESSING_AND_PRESENTATION
Genes (117): ABCB9, ACE, AP3B1, AP3D1, ARL8B, ATG5, B2M, CALR, CCL19, CCL21, CCR7, CD1A, CD1B, CD1C, CD1D, CD1E, CD209, CD68, CD74, CD8A, CLEC4A, CLEC4M, CTSD, CTSE, CTSF, CTSH, CTSL, CTSS, CTSV, DNM2, ERAP1, ERAP2, EXT1, FCER1G, FCER2, FCGR1A, FCGR2B, FGL2, GBA1, HFE, HLA-A, HLA-B, HLA-C, HLA-DMA, HLA-DMB, HLA-DOA, HLA-DOB, HLA-DPA1, HLA-DPB1, HLA-DQA1, HLA-DQA2, HLA-DQB1, HLA-DQB2, HLA-DRA, HLA-DRB1, HLA-DRB3, HLA-DRB4, HLA-DRB5, HLA-E, HLA-F, HLA-G, ICAM1, IDE, IFI30, IKBKB, KDM5D, LGMN, LILRB2, LNPEP, MARCHF1, MARCHF8, MFSD6, MICA, MICB, MPEG1, MR1, NOD1, NOD2, PDIA3, PIKFYVE, PSMB8, PSME1, PYCARD, RAB10, RAB27A, RAB32, RAB33A, RAB34, RAB35, RAB3B, RAB3C, RAB4A, RAB5B, RAB6A, RAB8B, RAET1E, RAET1G, RAET1L, RELB, RFTN1, SAR1B, SLC11A1, TAP1, TAP2, TAPBP, TAPBPL, THBS1, TRAF6, TREM2, TREX1, ULBP1, ULBP2, ULBP3, UNC93B1, WAS, WDFY4, YTHDF1

Column: JCMM-30-e71345-s013.xlsx-TB3-Inhibitory
Genes (5): CTLA4, HAVCR2, LAG3, PDCD1, TIGIT

Column: JCMM-30-e71345-s013.xlsx-TB3-Cytotoxicity
Genes (7): CST7, GNLY, GZMA, GZMB, IFNG, NKG7, PRF1

Column: JCMM-30-e71345-s013.xlsx-TB3-Naïve
Genes (5): CCR7, IL7R, LEF1, SELL, TCF7

Column: JCMM-30-e71345-s014.xlsx-Shared_genes-Shared_gene
Genes (88): ADGRG1, ALDH2, ANPEP, APLP2, BRI3, C5AR1, CD14, CD2, CD300E, CD3D, CD3E, CD6, CD68, CD93, CEBPB, CFD, CFP, CLEC7A, CPPED1, CSF1R, CSF3R, CST3, CST7, CTSS, CTSW, CTSZ, CX3CR1, CYBB, EMILIN2, ETS1, FCGRT, FCMR, FGFBP2, FOS, FPR1, GNLY, GRN, GZMB, GZMH, HCK, HK3, IFI30, IL32, KCTD12, KLF4, KLRD1, LBH, LILRA5, LILRB2, LRP1, LRRC25, LST1, LYZ, MAFB, MEFV, MNDA, MPEG1, MS4A6A, NCF2, NKG7, OSCAR, PILRA, PLAUR, PLXNB2, PRAM1, PRF1, PSAP, RXRA, S100A8, S100A9, S1PR5, SERPINA1, SLC11A1, SLC7A7, SPI1, SPOCK2, SPON2, STAB1, TBX21, TGFBI, THEMIS2, TIMP2, TMEM176B, TNFAIP2, TTYH3, TYMP, VCAN, ZNF385A
